Paper: PMC11961953
Gene lists read by software from the paper's tables and supplementary files (Rummagene). Names were converted to human gene symbols, whatever the organism studied; row order is not kept.

Column: Table1.xlsx-Table_S1-Supplementary_Table_S1_List_of_RT-PCR_primers_used_in_this_study
Genes (15): HAND1, PITX1, POU5F1, GSC, NKX2-5, FOXF1, PRRX1, SOX17, CER1, FOXA2, GATA6, HHEX, MSX1, NANOG, ISL1

Column: Table1.xlsx-Table_S2-Supplementary_Table_S2_Top_100_highest-loading_genes_for_PCA_of_transcriptomes_in_small_ape_cells
Genes (100): TMEM119, LAMA4, SEMA3C, NUPR1, CHI3L1, SALL4, DNMT3B, SOX11, ITGBL1, CAMKV, DPYSL5, TNFSF18, ZSCAN10, MMP1, ESRP1, KRT8, POU5F1, ZIC2, HSPB7, TM4SF1, COL6A3, ZIC3, SERPINE1, IGLON5, GDF15, SBK1, DCN, PRDM14, LOX, MFAP5, AHNAK2, IL6, IFI16, CD248, SVEP1, PTPRZ1, ACKR4, GPNMB, PODXL, PMEL, SP100, COL26A1, TRIM71, IGFBP7, CEMIP, COL8A1, EPAS1, SOX2, POSTN, NFIX, NMU, CECR2, CDH13, KLF2, OPN4, CFH, S100A4, FAP, HES3, ABI3BP, USP44, L1TD1, COL2A1, MYCN, DPPA4, LTBR, NR6A1, ASPN, APOD, OPTC, MGP, S100A6, FBXO32, LTBP2, SLC7A3, EMP1, ZIC5, MMP3, BGN, GLDC, TWIST1, KIF1A, ITGA11, OTX2, NANOG, VRTN, COL3A1, CRIPTO, CLDN6, MSC, IFI6, EPHA1, LIN28A, ADD2, EPCAM, PTX3, ADIRF, COL12A1, NNMT, LGALS3

Column: Table1.xlsx-Table_S7-Supplementary_Table_S7_List_of_upregulated_genes_in_small_ape_iPSCs_compared_to_other_primate_iPSCs
Genes (160): DSG1, ARHGAP18, KCNC1, MAP3K19, ERAP2, FGF14, DZANK1, LGR6, EGR3, GJB2, NPY2R, RAB6B, AGBL3, GALP, NUP62CL, FSCN2, SLC24A3, NHLRC3, FEZF1, FIGNL1, ACTR2, SPTB, HNRNPA1, DDX23, PAMR1, SHC4, UNC13C, SECTM1, CLVS2, ARHGAP36, ARL9, HFM1, DYDC1, SS18L1, USP10, MAP7D2, TMEM260, CMTM5, MANSC4, PKNOX2, NIPSNAP3B, CRB1, KLLN, IMMT, EML1, IRGC, TMOD2, CDNF, TSPAN10, ALG6, SLC26A4, ZFAND4, ZCCHC18, RBL1, SLC9C1, ZDHHC20, THRAP3, TMTC4, SNTG1, GLRA3, ZNF418, OPTN, ADPRH, RBM46, ABLIM3, MSANTD4, PIK3C3, SEL1L2, PROKR2, VWA7, PREPL, ZC2HC1C, DHX40, DUSP26, NLGN3, TREX2, TMEM156, RHAG, PHF7, SGK2, SCGB3A1, CETP, NKAPL, PTPDC1, HOGA1, HHLA2, TSSK4, DDO, IDUA, SLC45A1, TMEM168, DGKI, CLEC4D, MIMS2, MSR1, FRRS1L, NOXRED1, MPPED1, CRISPLD1, RASD1, LANCL1, RTN3, SLC22A14, ANKRD31, CLEC4A, EEF1A1, FGFR1OP2, SPACA1, LRRN1, DNAJC27, GABPA, SSTR4, TRAF1, VILL, DACH1, RAB13, MMP21, CPLX4, GABRR3, FAM171B, ENTPD6, LMCD1, CD79A, C8G, ENPP4, DEF8, OTOL1, PLA2G5, PLP1, MFSD8, WDR35, ALOX5, RAB3IP, LMX1A, CALCOCO1, COMP, FOLR2, NEK10, PRR27, SMCO2, KCNT1, GINS1, CACNA2D1, RBM23, TCP11, SLC22A13, SRPX, TIGD4, FZD2, TMEM255A, EN1, CDH4, MMP7, TMEM232, NMNAT2, KIF3A, NPY, AKAP3, MLIP, LRIT3

Column: Table1.xlsx-Table_S8-Supplementary_Table_S8_List_of_downregulated_genes_in_small_ape_iPSCs_compared_to_other_primate_iPSCs
Genes (304): PRR15, SMOX, MAPKAPK5, FRRS1, HTR7, TES, SH3BGRL2, ZNF426, WBP2, P2RX1, NUDCD3, PPP4R2, LRRC58, PABPC1L, ENG, CCDC172, GRSF1, LHFPL2, UBXN2A, CEPT1, HVCN1, SMAD2, RNF130, SLC39A8, SV2B, CTU1, MX2, CA3, VPS37A, SPAG9, SYPL1, SMIM14, HSPA8, CDK3, ZNF574, CD44, PLBD1, ZNF860, GTF2H3, FCRLB, PPP2R2A, MYCBPAP, TRIB3, ZNF461, TIFA, MAGT1, ATP6V1B2, DNASE2, LPP, UNG, EOGT, CORO1B, RP2, UBE2E3, STK24, GGN, ZFP82, RNF115, LYPD6B, PKNOX1, TM4SF18, FAM222A, CHRNA5, HMGB3, ACTR1A, GSK3B, CXADR, RPS6KB2, UAP1L1, PPP2R2D, GNAT2, BAG2, PROCR, FBXW11, RPL37, TMT1A, SMIM24, UXS1, DCST1, ALOX15, CMBL, ZNF275, FER1L5, PLAU, HMOX1, ZNF649, DTNA, IFT80, SOCS2, PREX2, SH3GL3, IL6R, ZNF146, MFN1, DNAL1, TM6SF1, PAQR9, ARHGEF3, PLA2G7, ZNF404, KDELR1, CRCP, SEC23B, SOX15, B3GNT9, SLC67A1, GABRP, CDYL, RP1L1, PKN2, ETNPPL, KCNE3, MFSD12, ZNF256, GFRA3, TRMT2B, PLEKHA2, ZNF416, QPCT, TACSTD2, SLC25A44, USP28, CRLF3, PDXK, RNF213, ATL3, CORO2A, GALNT6, WDR4, GJB3, ALDH1A3, CYTH1, HNRNPH2, SLA, HAS1, GNB4, ZFP30, ARHGAP30, GPR37, MBTD1, MREG, AP4B1, PSMG2, GALNT11, SUOX, MAT2A, NABP2, FXYD6, PLS1, SLC35F6, TRIM14, RAD21, ABCG2, VIM, POLR3G, PRICKLE3, TTC13, MLKL, DPY19L4, ATG4D, CDC42EP4, DRAM1, CAMK1D, M6PR, CAV2, EXOC7, HS3ST5, ZNF696, ANKRD13C, MID2, MTMR9, HEY2, LRRC34, CD276, ABI1, MTX3, COPG2, FKBP5, SLC22A2, API5, NRBF2, MRPL49, MAOA, RPS6KA2, RNF144B, SSH3, RHPN1, SIAH2, CRTAP, RPL5, NOD1, CUL2, TTN, BUB1, VPS4A, CLTC, CABLES1, DPPA2, BATF3, SPIN3, G3BP1, BACE2, TMEM25, P3H2, IL17RC, GALNT3, SLC22A3, REC8, LIN7A, ZAR1L, ZNF550, PDE8A, SPINK5, ZNF792, DOK2, APOOL, XRN2, CCDC137, KRR1, SH3GLB1, DZIP1, NTS, CFLAR, PRRG3, LPAR3, SMU1, UBTD1, ALAS1, AP3M2, BRAP, TRPV4, ARAF, MAPK13, CTNNBIP1, ENPEP, ST8SIA6, RNASEH1, CMTM8, ZNF425, RNF212B, MYO7A, LTBR, TNFSF13, CMKLR1, SMIM10, HHIPL1, PFKL, EPB41L3, RAB28, VASH2, PYGL, SPATS2L, DDX3X, FAM76B, ACOX1, BAG5, ANKRD9, ICAM3, HPDL, MMP9, MAP1B, CAMK2D, MRPS10, SERPINB6, ABHD12B, NRAS, CAPZA1, ICAM4, CBLL1, OSBPL1A, PFKFB2, EYA2, COL4A4, ADAMTS19, TMEM106B, USP21, RPL14, SURF6, NR3C2, TEX261, KCNK12, HK1, LIMA1, KDM5A, REXO4, NPM2, MTHFD2, TNFAIP1, CHRNB1, PHF10, ANKRD34B, GPT2, CRACR2A, CTSC, UBIAD1, RBBP4, FLVCR2, ADAMTS8, CHM, LRP11, HERC5, CLGN, AK4, SDHC
